Paper: PMC2242660
Gene lists read by software from the paper's tables and supplementary files (Rummagene). Names were converted to human gene symbols, whatever the organism studied; row order is not kept.

Column: bcr1771-S5.xls-Table_S1-Unnamed_3
Caption: the expression of these 16 genes for the series of 71 tumors (Additional file **5**)  Additional file 5A figure showing validation of the Rotterdam ER-negative prognosis signature. (a) Hierarchical cluster analysis of 71 triple-negative tumors with the 16-prognosis-gene signature as described by Wang et al. [14]. The black and white bar between the tumor dendogram and the gene-expression matrix represents tumors that develop distant metastases (black box) and those that remain metastasis free (white box). (b) Metastasis-free survival of 71 patients with triple-negative breast carcinomas, comparing the left branch to the right branch of the hierarchical cluster analysis as depicted in part a  Click here for file
Genes (2110): MS4A7 SCARF2 UGCG HYI GADD45A NHSL3 JUND GCAT BTBD3 RHOU MARCKS PLXDC2 PFDN6 HSD17B8 UACA H1-3 EPN1 CAVIN3 ATP6V1B1 ARHGEF7 PRKCD AP3B1 SRP72 JUP OLFML2A PHIP FRAT1 MAP3K12 ZNF273 TKT ARTN ST3GAL4 CP CAMLG PIGS RAD23B ITM2A COQ8B TXNRD1 CHST8 CBLB SPTLC2 MAPK13 MMP2 BTF3 PLP2 ACAA1 PHF20L1 S100A4 BHLHE40 SNRNP27 MRPL33 CLEC3A ARHGAP18 ZNF559 SEMA5A DHX30 TST THBS4 VMP1 SKIC3 RRN3 CXCL12 KIF21A METRN ZNG1A COBL IRF7 ELOB FCGR1A RPL35 ANXA11 LCN2 CYTH2 SS18L1 ITGB6 KLK5 SELENBP1 SETX RPL23A MS4A4A LGALS3BP RAB25 LGR4 TAGLN TCERG1 CAPRIN2 CBS CTBP2 FMOD FKBP1B ACY1 EEF1A1 ARID4A TFCP2L1 ADAMTS3 IGFBP6 PLAU IFI44L WDR18 RBPMS ACOT2 TMBIM1 COLGALT1 ZBTB43 RCC2 SLC2A1 DOK5 KIT IFRD1 RAF1 DEPDC1B NDC80 TGFB3 WDR1 HNRNPA2B1 HMCN1 GSTM3 PTGES POLK SMARCA1 LIG4 TREX1 NUP35 THOC3 ACKR3 LPP PATZ1 LAMA4 DDX17 CERS5 BRCA2 ZC2HC1A PLXNA2 ITGA6 MSH5 CTSF SERINC2 GNG11 BNIP3L IGFBP7 GRHPR ANKRD10 AK1 ABHD11 HTRA3 CENPQ RAB31 UBE2E2 OLFML2B SHLD2 RGCC SEC24C RANBP9 HAMP GTF3C5 MTUS1 SCGB2A2 LTN1 CTNNAL1 KAT8 GPX4 IFI35 RPS27A CRCP CAMTA2 DDX55 NOL3 UBE2V2 NT5E EDF1 SMYD2 UBA52 GALNT6 CSAD PDCD6 TOX3 CPNE1 FERMT2 EIF3D FIGNL1 SAC3D1 FXYD1 TRIM22 EVI2A FNDC3A VWA5A NDUFS5 ZNF532 AEBP1 BCAP29 MXD4 NPC1 HLA-DQA1 STAG1 HACL2 TFPI IL11RA ABCE1 EDN1 RRAS SRP54 BIRC6 NID2 PSMD5 COCH CLIP1 DAB2 ATAD1 ITPR2 CEBPD ECHS1 RXRA COA3 PHYH TMPRSS3 BNIP3 RABAC1 CLDN8 RARA LAIR1 PSMD3 ROCK2 EIF4G2 PIK3C3 CA9 PABPC4 TMEM123 COX6B1 DUSP1 TCF19 TMBIM4 POT1 CITED4 ATP1A1 PRAF2 MTSS1 POLH THAP4 TMED2 NMB TNXB SEMA4G HSD3B7 SLC35B3 PFKP CITED2 MBIP GNA11 GPER1 MCFD2 NRIP3 TIMM17B ITGB1 SPARC SSR1 RIBC1 SBSPON LOXL1 RSAD2 OSCAR SLC30A8 PYGB GALK2 CRABP1 MFN2 DUSP12 MACF1 MS4A6A CDIP1 SCARB1 TASOR2 COPRS MSN DHRS7 OGT RRAS2 KANK1 AHCTF1 RPL4 LYRM2 ELP2 RBM7 COMMD8 SNU13 CDC42BPA SPTAN1 SMOC2 SFRP2 WWC1 USE1 EGLN3 ENC1 LINGO1 SLC12A4 AMT GALNT1 BLOC1S6 PPIB ZNF451 TIMP3 SLC39A6 RPS6KA5 ACAT1 KNSTRN KRT15 WBP1 SSBP4 GLT8D2 PROSER2 ERO1A SLC40A1 SCOC NTHL1 CPM POLR2E CRIM1 RABEP1 LBH SLC38A2 DLX4 CERCAM ARHGAP21 RPS14 POMP PPP1R13B PLK1 RGS16 MYCBP2 CDC16 SCHIP1 PITPNC1 DDX3X MLF1 ARPC2 DNMT3A AAMP VLDLR HNRNPLL RBM26 IBTK ALDH5A1 ZNHIT3 RAB32 MRPS6 TBC1D15 ANGPTL4 ZNF318 GAS1 PYCARD TNS1 DCAF10 TBC1D3 EIF2B3 ZFHX3 PRG4 FBXO32 SEC22C KRT7 COLEC12 SYTL4 AMIGO2 MTIF2 INPP4A SNAI2 CPNE3 COL5A1 DHX58 UPF3B GUSB GTF3C3 MRPL38 PIGM TPPP3 ITPKB VGLL1 BBOX1 BABAM1 MAP3K7 ALOX15B ANGPT1 ZFYVE16 FUBP1 DDX6 NDUFA10 HTRA1 JMJD1C PIM1 AGT SEC63 TOM1L2 SLC9D1 PNPO DDR1 CD82 LNX2 SCRG1 ATL1 SSU72 OSR2 MED4 MICALL1 CCN2 DHPS SLC30A1 BRD3 ZNF581 TBC1D1 PODN RDH13 EYA4 CCN5 YWHAG SDSL ZNF664 MIMS1 ZNF354B TFAP2A CLSTN2 MFGE8 TFF1 MFN1 SPON1 ATP5PO LYZL4 SIRAL2 CPE PLPPR2 NOP58 NECAB3 GTF2F2 TSPAN13 CD59 ANXA8 SOCS5 AKAP13 BNC2 PHF10 ST6GAL2 IMPA2 ABCF1 ITLN1 MUC20 ESM1 MYL11 ZC3H4 KDM5B CCDC47 LRP11 CD58 VPS35 RBM5 ITGB3BP MMUT LYRM4 YPEL5 RBM39 SPAG5 MOCOS AKAP9 COQ4 VGLL4 ANKIB1 RER1 SART3 CNN2 CALD1 CPXM2 KCNK6 FBLN1 CEBPG CCDC3 RIOK1 PRPF18 C6orf62 SRSF3 GGT1 CHMP2A PMEPA1 FANCL MYO19 ZNF302 ERBB2 HSPA2 ACADM TNNT1 OSBPL9 FCGR2B CSF1R CCP110 ETAA1 EED WNT5B MED29 SCAF11 MDC1 MRPL30 RGS1 AGPAT5 PMS1 ASL CLTC FGFR1OP2 TRIM29 MT2A SCGB3A1 ORMDL1 TRPS1 IDUA HLTF DDA1 OXA1L SH2D3A FHL1 DAPK3 LEPR TBL1XR1 PLIN3 GSTA5 NKTR REV3L KDM2A ARL6IP4 SRI TSPAN4 HELQ ANKRD36B EPAS1 NPRL2 LTF MYG1 KIFC1 YTHDF3 GABBR1 PGM1 CLDN3 F2R POGLUT3 POLR2I PDZK1 SPAG16 SULF1 HOXB2 DACT1 MOXD1 SUMF1 PEX5 IGFBP4 RUNDC1 GRM2 REEP5 GPNMB CKB SH3BP4 ID2 SKAP2 DSE GMPS FAAH HOXB7 VCL PDGFRA SERINC3 GPANK1 USP24 PPT1 ACTA2 THBS3 KHK USP34 PNKD PSPC1 ABCC5 CLK1 CCNL2 COX7C RXYLT1 TRA2A COPZ2 ZRANB2 RPSA GAD1 OGA MAPKAP1 CFH RSRP1 GPM6B IFIT1 EFEMP2 TM4SF4 BCAS3 ICMT GLYATL2 ANXA9 ADGRG1 PDLIM3 SEMA3C SALL2 GOLIM4 STARD4 DNALI1 DECR2 CENPC GNG10 GOLGA3 CLDN12 AFG3L2 NEIL2 KRT10 TPM2 GPR37 HMG20A HAUS6 CARMIL1 EHBP1L1 MEF2C SUPT6H TRIM2 SLC43A3 APMAP VPS54 LRIG3 FHL2 MALL GPR34 GLMN COL9A3 YTHDC1 RBP4 MGST2 MTHFD1L TMEM165 SOD3 ALDH1B1 CREBBP PFDN4 H2AC7 MBOAT7 SLC29A3 MPI SNX9 MFAP3L NUP153 XAF1 AFF2 FBXO11 SRP9 RPE PCGF6 FAM50B ADM FEZ2 ETNK2 RASL11B SUZ12 CTSV ANOS1 TRAF3IP3 ULK4 GFER PRKD3 NFYB LRPPRC ITM2B GNPNAT1 POLR1E SMN1 F11R FXYD6 ARID1B TMEM132A MYO1B PTGES2 CHMP4C TWF1 OVOL2 ACTR6 NFIA BAZ2B LY6D MYO9A PGAP3 TAF12 MTR SFN UTP6 CCDC8 ZNF235 BIRC2 VSIG4 UQCRC1 CST6 SYNC ELF5 PCGF2 ST3GAL6 TOMM70 TMEM126B PITPNB FLNB STK24 HNMT NBEAL1 SPR MSLN TK1 PLEC SLC35G2 ACOT9 KLHL7 SSR3 P3H3 SETD5 HAGHL SOX4 SLC35B1 NSMCE1 ICA1 PLS3 POSTN PPP1R1B LAPTM4A TAF10 NAP1L1 PSIP1 MPHOSPH10 CDC5L ZC3H15 MAMDC2 ACBD5 COL15A1 CCT8 NDUFB7 LDHA PSMC5 EDEM1 RAMP1 RNPEP FAM8A1 SPRR1B ALDOC UQCRC2 TRIO SHCBP1 SIPA1L2 NRIP1 CCL28 AQP5 RBFOX2 PHF11 GUK1 COL4A2 C1QTNF6 ACTN4 P4HTM ZNF587 SF3B6 UHMK1 COX6A1 PAM CALU PPM1D CHN1 ACTR2 GALK1 EMILIN1 PSMD8 MYO1D TMSB10 UPF3A SEC61G SGO1 FSTL1 CCT2 CCDC90B ATG5 NLRP1 PSMA7 CGN OSR1 C4A KCNS3 AKAP11 POP5 DDIT4 DEK CHST1 TLE5 SERPINI1 ARHGEF5 RBMS1 MRS2 FGF9 GAA PHKA1 PLOD1 SRSF7 AGAP1 TRAF4 TRAF7 VAT1 HNRNPH1 DDX49 RPL21 CCN1 WIPF1 TSPAN5 SIL1 RNF115 APOD MRPL45 FABP5 IFIT5 COMMD2 TCF7L1 PRIM2 ANXA3 TBCA VAMP5 C18orf21 HMOX2 LTBP2 SCGB1D2 GNPTG PGAP6 GSTA4 MARK2 SULT1C2 TAF9B HECTD1 FLOT1 LAMB3 NPTN RBX1 DOCK11 AK9 RGS3 SRSF10 SLCO2A1 LRRFIP1 NRN1 PSMD9 KDM2B IER3IP1 ZNF558 ARMC1 EBPL DIAPH3 PTPN2 NUP42 ANXA6 NEFM ATF1 AZGP1 MTHFR S100A7 ATL2 GPSM2 VGF EEF1E1 HP1BP3 ZNF525 DIAPH2 TPGS2 CD248 COG3 MYLIP CPAMD8 SERPINE1 PDLIM2 NRP2 ASRGL1 RRBP1 USP8 RPS17 PER2 NRBF2 SLC39A11 TMF1 LDLRAD4 EIF2S2 AGAP4 ZBED4 ADIPOR1 SLC12A6 CLDN4 DBP MED1 PGM3 C1GALT1 SASH1 PDCD6IP PTER BICD2 WRNIP1 JAGN1 CEBPZ DUSP22 E2F3 MYLK PTPN12 TFAP2B SLC36A4 NEMF UGP2 ACVR1 NSUN3 CTDSP1 EEIG1 MICU1 NDUFB10 KRT19 DNAJB4 SERPINH1 FBN1 DOCK10 COL4A1 DDX5 CCNL1 MB TTC7A C1QTNF3 NT5C3A AXL TMOD3 IMPA1 TIMP1 KRT23 ATP13A2 BMPR1B OAT TMEM59 GOLGA4 OS9 WIPI2 LGTN SUMO1 SCRN1 LTBP1 STOM SLC15A3 PLK2 DCTN3 NIPSNAP3A DIO1 PXN SPINT2 GCA HSPB2 MOB1A EIF2AK2 DUSP15 CDCA8 MSR1 RAP2B MMP23B SRSF11 RPL18A YTHDF1 ZBTB21 BCCIP DDX10 TUBB6 TRIP12 FMO2 NUCKS1 TUFT1 WFS1 GCC2 SUMF2 OGDH GPSM3 CCDC40 KLK11 ERCC5 TBP DUSP14 NDN DNM3 COG6 GPC4 LUC7L2 NUDT5 BST2 TMEM9 ZNF521 TNFAIP1 NCKAP1 PLA2G2A MTMR6 IGFBP2 TGFB1I1 TGFB1 S100A6 PPHLN1 ARHGEF19 MAST4 CD47 PCLAF EIF4B PRP4K DIAPH1 DYNC1LI2 GPX3 SDC1 ITGAV IGF2 ITGB4 CAT KRR1 CCDC186 RHO GMCL2 LASP1 SNAPC5 NEXN NECTIN1 KLF2 SH3RF1 SP110 SLC44A2 NVL MICAL3 COL1A2 PARVA DSEL PTOV1 TAX1BP3 TRPM7 PIGF GABRE MRPL32 ZCCHC7 GSTT1 COQ3 SPART C9orf72 BRK1 KIAA1217 HOXC10 TMEM184C CWC27 ZBTB11 GAREM1 SRRM1 P3H1 CA12 USP33 RFX1 PPL TM7SF2 RB1 LAMB1 TC2N NUS1 CLDND1 TAF1C RPL22 TMEM184B LPXN KRT8 PTEN R3HDM1 NDRG1 FN1 CUEDC2 CRIPT B3GNT4 TRIOBP BCS1L PIK3R2 MFAP5 APTX RDH10 EHBP1 KDM3A SPOCK1 SLC2A3 IL6 EFEMP1 TARDBP BOC LMCD1 PDGFC ATIC SC5D PRTFDC1 TTYH3 VMA12 HILPDA GIGYF1 PIP ANAPC16 SLC25A4 NLGN2 GPC3 PTBP3 H1-0 CD99 SRSF1 PARP4 SLC25A37 INHBA ZNF146 NDUFA13 ABCA5 EHF CAPZB ARHGAP20 MYADM IQGAP2 PSMD13 RHOA TNFRSF25 SLC35A1 KIF21B AQP3 WHRN HNRNPF ZMYND8 SMIM11 PNPT1 LAMC1 EXOC1 AVPI1 PRRG4 PRSS21 MTO1 CWC15 DPYSL3 CBX1 MIDN SERPINF1 IVNS1ABP COMP CDKN1C PIK3R3 SETD7 HHIP SCGB2A1 CLDN23 ACADSB TMEM47 ESYT2 SS18 FOXP1 YES1 ITPRIP PKP1 PPDPF TRIP10 ISLR POLR2B STXBP1 ST6GALNAC2 SACS PDZK1IP1 ZNF264 FSCN1 PEG10 PLCB4 ZNF503 ANAPC2 LOX MARVELD1 BSG IGF1R HIBCH CYB5R1 CTSK RNF6 TNK2 ACP1 TDP2 USP1 CLEC11A ISYNA1 CWF19L2 LMNA NUP50 MARCHF7 NDUFS1 GALNT10 PRSS2 PKP2 UBL5 CDH1 TEX2 MYNN CCDC183 SLC39A13 EGFR ENSA STUB1 RBBP6 PCDHB9 ID3 DARS1 SLC37A4 NCKAP5L SRM UGDH CREB3L4 PRKCZ SLC11A2 ZCCHC9 EFHD1 IL1R1 ITGA5 MAPRE2 TP53BP2 REEP6 ADIRF SERBP1 COPS5 MRPS31 ZNF462 DCN TRAF5 OSBPL8 PLN EPB41L2 TASOR ACLY PXDN PHACTR2 SOCS2 FLI1 ATF3 ARPC1B TAX1BP1 ALDOA KIF23 ACTN1 MIF ACAP2 FBLN2 GDE1 TCF4 FKBP9 RIN2 DNAJC3 GTPBP1 REG1B CHKA AHNAK2 GALC FAP PRIM1 HIGD1A TMEM204 NCAPG2 HOMER3 TRIM38 RHBDD2 PTGFRN GSDMB GHR DHX40 SPDEF CCT4 GLG1 DYRK2 DMTF1 RAC1 NME1 PPIC MTF2 GBE1 WDR12 INSIG2 TRNT1 EIF5B PAICS SUPT7L SURF1 RTTN PINK1 TGDS MTPN TMX3 SYNGR1 CLN3 RHPN2 ATP6V1G1 HERC4 ARID4B KRT6A ZNF440 ASNS TRAP1 HACD1 FOXA2 NDUFAF7 PNISR SRPX FAM156A ASCC3 PAK1IP1 PHF5A GTF2H5 EP300 USP11 SENP7 LLGL2 FZD1 AQP1 RNASEH2C CNN3 ELOVL1 UROS ABI3BP DHRS3 COL11A1 HERC6 DCAF7 TATDN1 OIP5 NBL1 CLIC4 ITGB5 GNL2 DYNC2I2 TBCB FOXC1 MYCL H4C16 CD200 TXNDC9 NFIC KDM4B CNIH1 RND1 TPM4 F12 NDUFB4 CILP2 MXRA8 CTHRC1 DOP1A TFB2M PPP2R5A FOLR1 DTX2 CCNE2 RANBP2 LAMB2 SOX8 ESR1 CELSR1 MAGED2 COX7B2 GADD45B ITGA2 EIF3M NUP43 USP53 FAR1 GSN PYGL GPR183 SURF2 EDNRA GPRC5A DMKN UNC5B NDUFS4 PLPP2 PTPRF MEX3C OCLN NDUFB1 UBE3C TRIP6 EDARADD NCR1 GEM ZNF140 ASTN2 RALBP1 CNIH4 A2M TRO AADAT UPF2 RLF ZNF626 MTIF3 NF1 CASP6 SACK1A WASHC4 PIK3CA KDM6A PLPP1 RND3 TSLIG1 FOXO1 FCGRT PBDC1 PAPSS2 PTGIS S100P SMG1 RAB29 FBLIM1 GSTA2 KIF2A NNMT TLR5 COL14A1 FBXL5 MIPEP GBA1 ANKRD28 SCP2 F13A1 LRRFIP2 DALRD3 ZNF638 EIF1B EDEM2 GRTP1 SLC38A1 SERPINA3 BAG1 NUMA1 MYH10 LSM3 DNAJC14 CHURC1 GADD45GIP1 LPAR6 RNASET2 PIK3R1 DBI DSP MRC2 STK38 CLASP1 CARD6 LGALS7 TSPAN32 FOS ZNF292 UBE2M FUT3 GGCT POLDIP2 SET KNL1 PCTP RGP1 EAPP TNC HCFC1R1 C7 CRAT SERPINB5 RPL32 PRKAA1 DKK1 NFIX SRPX2 BCAR1 OXR1 ASAP2 TRIM48 IMPDH2 KRT16 HECA AIMP2 NAB1 AK3 TGFBI SLC33A1 CILP MBNL1 PILRB EML4 CAST RCAN1 CENPA PPIL3 ELOVL7 ZDHHC22 OSBPL10 RB1CC1 ABRACL OLFML3 CMTM6 KLK4 HDAC11 GALNT7 MEST ARRDC3 SUGT1 LSM14A FHIP2A CCDC88A RACK1 CD2AP OPTN PPM1F PDE7A PRKAG2 NPRL3 RAB3IL1 PSCA SPTB MFAP2 MPC1 IGF2R CFB CD93 PTPRR GPR160 SERTAD3 EIF4G3 SPP1 THOC1 MSRB2 PADI2 ALDH3A2 MAP1B MMP10 PDPK1 SLC37A3 RMND1 AIF1L SSBP1 NFXL1 LAMP5 PRRX2 TYMS OAZ2 PSMA2 MELK P4HA1 PLTP COX7B NFAT5 HSPB8 CASP3 TET1 ENO2 GPI PPP1R9B SEC14L2 SERPINE2 SEC24D ARHGAP1 COL10A1 DNAL4 TNRC6C CHD3 RRAGD PARD3 RPL13A SKIL RGS5 COL6A1 TSC22D1 LMO4 SWAP70 DONSON TMEM54 IGFBP5 CHMP5 HSD17B4 DIXDC1 ODR4 CAMKK2 CALB2 MYH9 RPL31 REV1 TIA1 FNBP1 PPP1R7 CRYAB LOXL2 CDK2AP1 SLC2A5 PKD2 DOCK7 ASPN GOSR1 SREBF1 XPO1 VEGFA MGLL PGRMC2 LPIN1 TRAM1L1 SLC35F2 CBR1 ASF1B CDK7 VN1R3 EDN2 EPC1 CAPN1 ABHD8 MAP4K4 CPZ NSA2 THUMPD2 WDR41 RHOT2 SSTR1 COL12A1 FGF13 USP15 ARSA TACC2 RPS6KA2 MCEE ECM2 PAF1 RBP7 LAMC2 ARL5B P3H4 PATJ HELZ2 DDX18 ACOX2 KATNBL1 PTBP2 TLE3 GJB2 MICU2 ATP5IF1 ARL4C VPS28 BSPRY STAB1 CCDC34 ARHGAP25 AHI1 PGM2L1 LIMA1 COL8A1 ZNF83 SCCPDH ZMAT3 CORO7 CCDC85B EPCAM COL3A1 ITGA11 TPR KRT6C PSME4 LGR6 FKBP10 CCNT2 FBXL18 RPP40 FARSB KIDINS220 TTC13 KRT6B PTCHD1 SLC15A2 CYBRD1 PMP22 KCNK1 COX7A2 ADAM12 ADAM9 POLR2L CMTM3 CES1 AKR7A2 SMARCA5 RCN3 SLC4A11 GPATCH2 CCDC102B AGTRAP KRT18 RFXANK LSR MYO15B ZMYM2 SLC38A3 P4HA2 CCPG1 ZNF469 PIKFYVE TUSC3 ACOT13 A4GNT SMPD1 NCK2 DDX39A SOX10 UQCRFS1 KYAT3 NELFE MT1E UTP18 IFIT2 WAC IL12RB2 ARHGAP32 HEPH MT1B TPM1 ENTPD1 MAGED1 ZNF33A SPTSSA FABP6 CLSTN1 MRPL10 ZNF84 RCN1 APLP2 COPS6 DHTKD1 LEF1 LRRC17 ANXA4 CAPN2 MAST2 GTPBP2 SERPINB1 HSD17B1 KGD4 SPRY1 PLIN2 TRIM59 MAEA PIGK NETO2 ZNF611 MAP3K4 RBKS TPBG MAL MSH6 NEK7 PRRG2 DEPDC1 NCOR2 PCOLCE PLD4 R3HCC1L GNL3 NINJ2 MRRF FABP4 ABHD12 FKBP7 TSHZ3 OSTM1 RPL19 RAI14 CARHSP1 CAPN7 CTDSPL PSMC6 GTF2H1 RIGI DOK1 ECH1 CCL2 CHAF1B ASS1 G2E3 TJP3 SLC35F5 SDHAF3 CCDC80 ANXA2 ITSN1 KCNK3 YPEL3 GRP TERF1 FNDC3B TPP2 C19orf33 MYBPC1 DNAJC19 DST PIF1 MGMT GALE LHPP DDR2 SLC25A19 IFI6 NXF1 DAAM1 POLR3E CDK8 MGST3 AMOTL2 HMOX1 CLINT1 CUEDC1 PRCP GID8 SGCE RABL6 SPON2 GIPC1 WNK1 COQ8A CCNC H2BC21 TOB2 SYTL2 ZNF12 GLS DCLRE1C MT1H ATF6B DACH2 CENPK NBPF1 SIGMAR1 MRPS7 PNKP HNRNPDL ZMYM4 PXMP2 CLDN7 ZNF652 DDIT3 IFI27 ANTXR1 PHF3 AR MMP3 KCNN4 IVD LSM4 MDN1 RPF2 TOB1 RASA2 MLPH SDC2 CRIP1 ITGBL1 COL1A1 ISG15 LUM TANC1 HMGB1 PGR GLIPR1 COPS2 PDP1 RARRES2 SLC66A3 RDX EMP1 TENT4A ELF1 RAPGEF2 COX10 EFNA1 ATP11B PHF6 MDH1 RHOBTB3 GREM1 ATP8B1 N4BP2L2 RPL7A CRYBB2 SGO2 WFDC1 RPS24 ELF3 CD55 LGALS1 KRT5 RPL3 WDR4 ZCCHC10 MVP NUTF2 ANKRD30A MET PRRX1 RPS2 TNFSF11 JPT2 STX17 HES4 ZGPAT BLVRB SERPING1 ESCO1 NFRKB PRSS16 THBD EPHA5 FRMD4A CPT1B H1-1 ABHD3 RAI2 ECM1 MAP4K3 RAB23 ZNF486 LGALSL CPAP GJB1 FXYD5 MRPL48 ADAMTS2 PRKCI DSTN DMXL2 CST7 SEC16A DKK3 CDH11 FXR1 ERBIN DICER1 SDHAF4 TNFAIP6 PDXK KAT2A PDCD10 PRKAR1A NANOS1 NOL4L PRSS23 NPHP3 PBX1 PPP1R12A PDZRN3 NCOR1 LRFN3 SKA2 RAB20 MYOF LYNX1 PRPF6 VTCN1 ORM1 PFN2 SVIL PDLIM1 MST1R SNX14 DPP7 POLR2A RARS2 PAX6 VPS36 INHBB GMDS B3GALT6 PTX3 LAMA5 PARP10 RGPD8 SF3B1 ATP5F1E GPT2 RPS15A H2AZ2 OGN ACTG2 AGPAT2 HAPLN1 TRPM4 CD151 RPS23 LANCL1 RPL27 KIF9 PEX2 ZNF578 RBM6 CBX3 RAP1B KCNJ5 KCNE4 CNN1 MRGPRF PON2 RAB3D YAE1 UHRF2 GATAD1 STEAP4 TXN BCL2L13 B4GALT1 ARL6IP1 SERTAD4 OAS3 UGGT2 PDLIM5 GMNN PARP12 NENF DAG1 ATF7IP2 NME3 SMARCC2 CROT ZNF518A VCAN PCNT KRT12 B2M CIRBP GRB10 RGS10 CASP8AP2 TBCE DNAJB6 NREP KHDC4 SLC16A9 CXCL14 HIBADH DYNLT3 BACH1 TCTA RABGGTB SOX12 ARHGEF6 UQCRH HOOK1 DESI2 TMEM37 SNAPC3 PDE9A LXN ITPR3 BMERB1 MAGEA3 ST6GALNAC4 RPL26L1 C1orf116 NDUFA8 NPDC1 UBL3 IFT74 NDUFA5 DNAJB2 S100A10 CFAP298 S100A11 MCM4 ADCY8 TLE4 CD44 AOPEP RPL26 LUC7L3 KRT17 PMVK RCC1 PLOD2 PGLS SFSWAP TJP1 TPRKB SDHD STK11 CDYL SCPEP1 MRPL53 ORC5 ENAH CD36 ACSL3 EXOSC8 MTMR2 S100A8 DTNB EAF2 FNBP4 DNM1 SAP30 CROCC CD81 THY1 MSRB1 BOK DPT OR1G1 SFRP1 DGCR8 ABCC11 SS18L2 MEGF9 GPR157 UBXN4 CSGALNACT2 ORM2 LY6K CLIC6 ADSS2
